Paper: PMC5976447
Gene lists read by software from the paper's tables and supplementary files (Rummagene). Names were converted to human gene symbols, whatever the organism studied; row order is not kept.

Column: nihms954611.nxml--Direct_indirect_targets
Caption: potential roles of specific miRs in neurodegeneration in various animal models and human diseases (**Table 1**)  microRNAs in neurodegenerationBDNFMAPTMAPT, EP300, SIRT1, GSK3B, FOX-TF, ITPKBCFHTREM2SIRT1TLR7ABCA1DJ-1NLRP3LRRK2TDP-43HDAC4P250GAPREST, CoRESTSLC6A6
Genes (13): MAPT CFH HDAC4 SLC6A6 NLRP3 TLR7 LRRK2 PARK7 TREM2 TARDBP BDNF SIRT1 ABCA1
